Paper: PMC4466510
Gene lists read by software from the paper's tables and supplementary files (Rummagene). Names were converted to human gene symbols, whatever the organism studied; row order is not kept.

Column: ijmsv12p0458.nxml--Gene_Symbol
Caption: Based on previous experiments on CRC 17, human renal cell carcinoma **2**  Sequence of forward (F) and reverse primers (R) of indicated target genes and the size expected for each PCR-amplified product. Primers for the assayed housekeeping genes are also shownPGPEP1RNPEPNPEPPSTBPSDHAPPiAHPRT1POLR2AGAPDH
Genes (8): HPRT1, RNPEP, POLR2A, SDHA, GAPDH, PGPEP1, TBP, NPEPPS
